Paper: PMC10679772
Source: Rummagene, which extracts columns of genes from supplementary tables. Genes are given as human symbols even where the study used another organism, and not in the table's order.

Column: mmc1.docx-1-Gene
Caption: Multimedia component 1
Genes (16): DIO1, DIO2, DIO3, GAPDH, GPX1, GPX2, GPX3, GPX4, MMP13, MSRB1, SELENOH, SELENOM, SELENOW, TXNRD1, TXNRD2, TXNRD3
